Paper: PMC10684753
Source: Rummagene, which extracts columns of genes from supplementary tables. Genes are given as human symbols even where the study used another organism, and not in the table's order.

Column: Table10.xlsx-Sheet1-Table_S10-Expression_profiles_of_each_cell_type_in_single_cell_data
Caption: Click here for additional data file
Genes (230): ACTA2, ACY1, ADAMTS1, AIF1, AKR1C3, ALB, ALDOA, ALDOB, ALOX5AP, ANGPTL4, ANXA1, ANXA4, APOC1, APOE, APOLD1, AQP1, AREG, ATP1B1, ATP6V0D2, ATP6V1C2, ATP6V1G3, BBOX1, BCL2A1, BGN, BHMT, BIRC3, BNIP3, C11orf96, C1QA, C1QB, C1QC, C5AR1, CA12, CAPG, CCL14, CCL20, CCL3, CCL3L1, CCL4, CCL4L2, CD14, CD1C, CD1E, CD24, CD36, CD63, CD69, CD74, CD83, CD9, CFD, CKB, CLCNKB, CLDN4, CLDN5, CLDN7, CLEC10A, CLIC3, CLU, COL1A2, COL3A1, COX4I2, COXFA4L2, COXFA4L3, CPA3, CPE, CRYAB, CST3, CTSD, CTSS, CXCL14, CXCL2, CXCL3, CXCL8, CYB5A, CYGB, DEFB1, DUSP4, EDN2, ELF3, EMCN, EMP1, EPCAM, EREG, ESM1, FABP1, FABP7, FAM24B, FCER1A, FCER1G, FCGR3A, FCN1, FGFBP2, FLT1, FN1, FOXI1, FRZB, G0S2, GATM, GDF15, GEM, GLUL, GLYATL1, GNLY, GPNMB, GPR183, GPX3, GSTA1, GSTA2, GZMB, GZMH, GZMK, HDC, HERPUD1, HILPDA, HLA-DMB, HLA-DPA1, HLA-DPB1, HLA-DQA1, HLA-DQB1, HLA-DRA, HLA-DRB1, HLA-DRB5, HPGD, HPGDS, IFI27, IFI30, IGFBP3, IGFBP5, IGFBP7, IL1B, IL32, IL33R, INSR, JUN, KDR, KLF2, KLRB1, KLRC1, KRT18, KRT7, KRT8, LGALS3, LIPA, LMNA, LTB, LYZ, MAFB, MAL, MGP, MGST1, MIOX, MS4A2, MS4A6A, MS4A7, MT1A, MT1G, MT1H, MT1X, MYH11, MYL9, NAT8, NFKBIA, NHERF2, NKG7, NNMT, NUPR1, PCK1, PDZK1IP1, PHACTR1, PKIB, PKM, PLAC8, PLAUR, PLIN2, PLN, PLPP1, PLPP3, PLVAP, PPP1R14A, PRAP1, PRF1, PSAP, RARRES2, RBP7, RGCC, RGS1, RGS13, RGS16, RGS2, RGS5, RHCG, S100A1, S100A11, S100A16, S100A2, S100A6, S100A8, S100A9, SDS, SERPINA1, SERPINE1, SLC18A2, SLC26A7, SLC4A1, SOD2, SPINK1, SPON2, SPP1, STC1, TAGLN, TGFBR2, THY1, TIMP1, TIMP3, TM4SF1, TM4SF18, TMEM176A, TMEM176B, TMEM213, TNFRSF12A, TPM1, TPM2, TPSAB1, TPSB2, TREM2, TYMP, TYROBP, WFDC2, XCL2

Column: Table6.xlsx-EMF_FINAL-Table_S6-List_of_EMT_related_genes
Caption: Click here for additional data file
Genes (966): ABCA1, ABCA12, ABCB8, ABCC4, ABI1, ABLIM1, ACAA1, ACKR3, ACTA1, ACTA2, ACTB, ACTN1, ADAM12, ADAM15, ADAM19, ADAM23, ADAMTS1, ADGRF1, ADGRG1, ADIRF, ADORA2B, AGR2, AHNAK, AK5, AKAP12, AKAP13, AKT1, AKT3, ALDH1A1, ALDH1A3, ALDH3A2, ALOX5AP, ALPK2, ANGPTL2, ANGPTL4, ANK3, ANKHD1, ANKLE2, ANKRD1, ANKRD22, ANO1, ANPEP, ANTXR1, ANXA2, ANXA3, ANXA5, ANXA6, ANXA8, ANXA9, AOX1, AP1M2, AP1S2, APLP2, AQP3, AREG, ARFGAP1, ARHGAP17, ARHGAP8, ARHGEF40, ARMCX1, ARTN, ASCL2, ATP2C2, ATP8B1, AXL, B2M, B3GNT3, B4GALT4, BCL2A1, BCL3, BCL9, BDNF, BGN, BICC1, BICDL2, BIK, BIN1, BIRC3, BLNK, BMERB1, BMI1, BMP1, BMP2, BMP4, BMP7, BNC2, BPGM, BSPRY, BTBD7, BTRC, C1S, CA2, CALB2, CALD1, CALU, CAP2, CAPG, CASK, CAV1, CAVIN1, CAVIN2, CBLC, CBR3, CCDC50, CCL18, CCL2, CCL21, CCN1, CCN2, CCN5, CCN6, CCND1, CCND2, CCR7, CD24, CD274, CD44, CD46, CD59, CD68, CD9, CD99, CD99L2, CDC50B, CDH1, CDH11, CDH12, CDH13, CDH2, CDH3, CDH6, CDK14, CDKN1A, CDKN2C, CDS1, CEACAM1, CEACAM5, CEACAM6, CELSR2, CFAP54, CFH, CGN, CHN1, CHST11, CIP2A, CKMT1A, CKMT1B, CLDN1, CLDN11, CLDN3, CLDN4, CLDN7, CLU, CMTM3, CNKSR1, COA1, COBL, COL12A1, COL13A1, COL16A1, COL17A1, COL1A1, COL1A2, COL3A1, COL4A1, COL4A2, COL5A1, COL5A2, COL6A1, COL6A2, COL6A3, COL7A1, COL8A1, COLGALT2, COMP, CORO1A, CPA4, CRB3, CRIPTO, CRLF1, CSF1, CST3, CTBP1, CTBP2, CTHRC1, CTNNB1, CTNNBIP1, CTNND1, CTSB, CTSZ, CUL4A, CUX1, CXADR, CXCL1, CXCL12, CXCL6, CXCL8, CXCR4, CYBRD1, CYP1B1, CYP27B1, CYP2F1, CYP4F11, DAB2, DAB2IP, DACT1, DAPP1, DBN1, DCLK1, DCN, DDR1, DDR2, DENND2D, DEPTOR, DHRS2, DIO2, DIXDC1, DKK1, DKK3, DLC1, DLX2, DMKN, DNAJB4, DOCK10, DOCK9, DPP8, DPT, DPYSL3, DSC2, DSE, DSG2, DSP, DST, DYRK2, ECM1, ECM2, EDIL3, EDN1, EFCAB14, EFEMP1, EFEMP2, EFHD2, EFNA1, EGF, EGFR, EGR2, EHF, EIF4A2, EIF5A2, ELF3, ELF5, ELK3, ELMO3, EML1, EMP3, ENAH, ENPP2, EPAS1, EPB41L3, EPB41L4B, EPB41L5, EPCAM, EPDR1, EPHA1, EPHB2, EPN3, EPPK1, EPS8L1, EPS8L2, ERBB2, ERBB3, ERMP1, ESR1, ESRP1, ESRP2, ETS2, EVI2A, EVPL, EXPH5, EZH2, F11R, F3, FA2H, FAAH2, FAM110C, FAM3C, FAP, FAT4, FBLN1, FBLN2, FBLN5, FBN1, FBN2, FBXO24, FBXW7, FERMT2, FGF2, FGF5, FGFBP1, FGFR1, FGFR2, FGFR3, FHL1, FHOD1, FILIP1L, FLNA, FLNB, FLOT2, FLRT2, FMNL2, FN1, FOSL1, FOXA1, FOXA2, FOXC1, FOXC2, FOXD3, FOXF2, FOXM1, FOXQ1, FST, FSTL1, FSTL3, FUCA1, FUT1, FUT3, FXYD3, FYN, FZD2, FZD7, GADD45A, GADD45B, GALE, GALNT10, GALNT2, GALNT3, GAS1, GEM, GFER, GFPT2, GGCT, GJA1, GJB3, GKN1, GLDC, GLI1, GLI3, GLIPR1, GLIPR2, GLS2, GLYR1, GNAL, GNB4, GNG11, GOLGA2, GOLM1, GOLT1A, GPC1, GPC6, GRB7, GREM1, GRHL1, GRHL2, GRTP1, GSC, GSDME, GSE1, GSK3B, HACL1, HAS2, HBEGF, HCFC1R1, HDGF, HEG1, HEY1, HIF1A, HIPK2, HMBS, HMGA2, HMOX1, HOOK1, HPS5, HRH1, HS3ST1, HS3ST3A1, HS3ST3B1, HSPG2, HTATIP2, HTN3, HTRA1, ID1, ID2, ID4, IER3, IFI30, IFI44, IFIT1, IFIT2, IFIT3, IFITM3, IGF1, IGF1R, IGF2, IGFBP2, IGFBP3, IGFBP4, IGFBP5, IGFBP7, IKBIP, IL11, IL13RA2, IL18, IL1B, IL1R1, IL1RN, IL32, IL4R, ILDR1, ILK, INAVA, INHBA, INHBB, INPP4B, IQCB1, IRF6, IRF7, ISG15, ITGA11, ITGA2, ITGA3, ITGA5, ITGA6, ITGAV, ITGB1, ITGB3, ITGB4, ITGB5, ITGB6, JAG1, JAG2, JAM3, JARID2, JUN, JUP, KCNK1, KCNMA1, KDELR3, KDF1, KDM1A, KIAA0040, KIAA1191, KIT, KLC3, KLF10, KLF17, KLF4, KLF8, KLK10, KLK5, KLK6, KLK7, KLK8, KRT14, KRT15, KRT16, KRT17, KRT18, KRT19, KRT5, KRT6B, KRT7, KRT8, KRTCAP3, L1CAM, LAD1, LAMA2, LAMA3, LAMA4, LAMA5, LAMB1, LAMB3, LAMC2, LARP6, LAS1L, LBH, LCN2, LCP1, LEF1, LGALS1, LHFPL6, LIPG, LIX1L, LLGL2, LMCD1, LOX, LOXL1, LOXL2, LRATD1, LRATD2, LRP1, LRRC1, LRRC15, LSR, LTBP1, LTBP2, LTBP4, LUM, LY6E, MACC1, MACF1, MAF, MAFB, MAL2, MANSC1, MAP1B, MAP3K7, MAP4K1, MAP4K4, MAP7, MAPK10, MAPK13, MAPK7, MAPKAP1, MARK3, MARVELD2, MARVELD3, MATN2, MATN3, MBNL1, MCAM, MCM7, MEST, MET, MFAP5, MFF, MGP, MISP, MITF, MLPH, MME, MMP1, MMP10, MMP12, MMP13, MMP14, MMP2, MMP3, MMP7, MMP9, MPP7, MPRIP, MPZL2, MRAS, MRC2, MRTFA, MSN, MSRB3, MST1R, MT2A, MTA1, MTDH, MUC1, MUC20, MX2, MXRA5, MYH14, MYL9, MYLK, MYO5B, MYO5C, MYO6, MYO9A, NANOG, NANOGP8, NAP1L3, NAV1, NDN, NDRG1, NECTIN3, NECTIN4, NEDD4, NEDD9, NEGR1, NES, NEXN, NFATC1, NID1, NID2, NNMT, NODAL, NOTCH1, NPHP3, NQO1, NR1I3, NR2F1, NREP, NRG1, NRIP3, NRP1, NRP2, NT5C2, NT5E, NTRK2, NUAK1, OCLN, OGDH, OLFML3, ONECUT2, OR5AS1, OSBPL3, OSM, OVOL1, OVOL2, P3H1, P3H2, P4HA2, P4HA3, PAFAH1B1, PAG1, PAK6, PALLD, PAM, PAPSS2, PAQR3, PARD3, PARD6A, PARD6B, PATJ, PCBP1, PCOLCE, PDCD4, PDGFA, PDGFC, PDGFD, PDGFRA, PDGFRB, PDLIM7, PDPN, PEA15, PEBP1, PERP, PFN2, PHGDH, PI3, PIK3CD, PITPNM3, PKM, PKP1, PKP2, PKP3, PLA2G7, PLAAT4, PLAC8, PLAGL1, PLAT, PLAU, PLAUR, PLEC, PLEK2, PLEKHO1, PLOD2, PLPP2, PLPP3, PLS1, PMEPA1, PMP22, PNMA2, POPDC3, POSTN, POU5F1, PPARG, PPFIBP2, PPIB, PPL, PPP1R14C, PRC1, PRKCA, PRKCH, PRKD1, PROCR, PROM1, PROM2, PRR15, PRR15L, PRR16, PRR5-ARHGAP8, PRRG4, PRRX1, PRSS22, PRSS8, PTAFR, PTEN, PTGER2, PTGIS, PTGS1, PTHLH, PTK2, PTPN3, PTX3, PVR, PXDC1, PXN, QSOX1, RAB25, RAB26, RAB31, RAB6A, RAPGEF5, RASAL2, RASEF, RBM47, RBMS1, RBMS3, RCOR1, RECK, RERG, RFLNB, RFTN1, RGL1, RGS2, RGS4, RHOB, RHOC, RHOD, RLN2, RNF128, RNF14, ROR1, RPL14, RPL37, RPS8, RUNX2, S100A10, S100A11, S100A14, S100A4, S100A6, S100A8, S100A9, S100P, SAA1, SACK1A, SACS, SALL4, SASH1, SAT1, SATB1, SATB2, SBNO1, SCEL, SCG2, SCNN1A, SCRIB, SCUBE3, SDC1, SDC2, SDC4, SEC23A, SEC31A, SELENBP1, SEMA3C, SEMA4C, SEMA5A, SENP1, SEPTIN6, SERPINB1, SERPINB2, SERPINB5, SERPINE1, SERPINE2, SERPINH1, SFRP1, SFRP2, SFRP4, SH2D3A, SH2D6, SH3BGRL3, SH3YL1, SHC1, SHH, SHMT1, SHROOM3, SIRT1, SIX1, SKIL, SLC16A5, SLC22A4, SLC2A3, SLC37A2, SLC39A6, SLC3A2, SLC6A8, SLC7A5, SLIT2, SLIT3, SLPI, SMAD2, SMAD3, SMAD4, SMAD7, SMC5, SMPDL3B, SNAI1, SNAI2, SNAI3, SNCA, SNTB1, SOX10, SOX2, SOX4, SOX5, SOX9, SPARC, SPHK1, SPINK5, SPINT1, SPINT2, SPOCK1, SPP1, SPRR1A, SPRR1B, SPRY1, SRGN, SRPX, SSTR2, ST14, ST3GAL2, STAP2, STAT1, STAT3, STAT5A, STC1, STEAP1, STEAP3, STEAP4, STRA6, STX19, STX3, STXBP5, SULF1, SUSD5, SUZ12, SYDE1, SYK, SYNE1, SYNE2, SYT11, SYTL1, TACSTD2, TAGLN, TBC1D23, TBX1, TBX3, TBXT, TC2N, TCF3, TCF4, TET1, TFAP4, TFPI, TFPI2, TGFB1, TGFB1I1, TGFB2, TGFB3, TGFBI, TGFBR1, TGFBR2, TGFBR3, TGM2, THBD, THBS1, THBS2, THY1, TIA1, TIAM1, TIMP1, TIMP2, TIMP3, TIPE2, TJP1, TJP2, TJP3, TM4SF5, TMC4, TMC5, TMEM125, TMEM126B, TMEM158, TMEM167A, TMEM37, TMEM45B, TMEM47, TMPRSS11E, TMPRSS13, TMPRSS4, TMSB10, TMT1A, TNC, TNFAIP3, TNFAIP6, TNFRSF11B, TNFRSF12A, TOB1, TOX3, TP53I3, TP53INP1, TP63, TPD52, TPD52L1, TPM1, TPM2, TPM4, TRIM16, TRIM29, TRIM44, TRIM62, TRIM66, TRPS1, TSPAN1, TSPAN13, TSPAN4, TTC28, TTC39A, TUBA1A, TUBA1B, TUBA4A, TUFT1, TUT7, TWIST1, TWIST2, UAP1, UCHL1, ULBP2, UPP1, USP22, VAV3, VCAM1, VCAN, VEGFA, VEGFC, VIM, VPS13A, VSNL1, WASF3, WFDC2, WIPF1, WNK1, WNT1, WNT11, WNT5A, WNT5B, WWC1, WWTR1, XDH, XYLT1, YAP1, YBX1, ZBTB38, ZC3H11D, ZCCHC24, ZEB1, ZEB2, ZFPM2, ZNF165, ZNF207

Column: Table15.xlsx-normal_cellchat_Communication-Unnamed_2
Caption: Click here for additional data file
Genes (22): ADM, ANGPT2, ANGPTL4, ANXA1, C3, FGF9, GAS6, GDF15, GZMA, IFNG, IL1B, LGALS9, MIF, NAMPT, OSM, PDGFB, PDGFD, PGF, PTN, SEMA3F, SPP1, VEGFA

Column: Table15.xlsx-normal_cellchat_Communication-Unnamed_3
Caption: Click here for additional data file
Genes (21): AXL, C3AR1, CALCRL, CD44, CDH5, F2R, F2RL3, FGFR1, FLT1, FPR1, HAVCR2, IL1R2, INSR, KDR, NUCLEOLIN, PDGFRB, PTPRC, SDC2, SDC4, TEK, TGFBR2

Column: Table14.xlsx-tumor_cellchat_Communication-Unnamed_2
Caption: Click here for additional data file
Genes (14): ADM, ANGPT2, ANGPTL4, GAS6, GDF15, GZMA, LGALS9, MDK, MIF, NAMPT, PDGFD, PGF, SPP1, VEGFA

Column: Table14.xlsx-tumor_cellchat_Communication-Unnamed_3
Caption: Click here for additional data file
Genes (16): AXL, CALCRL, CD44, CDH5, F2R, F2RL3, FLT1, HAVCR2, INSR, KDR, NUCLEOLIN, PDGFRB, PTPRC, SDC2, SDC4, TGFBR2

Column: Table11.xlsx-Sheet1-Table_S11-TCGA_for_cibersort_readcount
Caption: Click here for additional data file
Genes (903): ABAT, ABCA12, ABCA13, ABCA4, ACAN, ACOT12, ACP3, ACSF2, ADAM18, ADAMDEC1, ADAMTS14, ADCY2, ADCY8, ADD2, ADGRE1, ADGRF1, ADGRF3, ADGRV1, ADH1B, ADH1C, ADM, ADORA3, AFM, AGR2, AGR3, AGXT, AHNAK2, AIF1L, AIM2, ALB, ALDH1A2, ALDH3B2, ALDH6A1, ALDOB, ALOX15B, ALPI, ALS2CL, ALX1, AMPH, AMZ1, ANGPT2, ANGPTL1, ANGPTL4, ANGPTL8, ANKRD2, ANKRD34B, ANO4, ANO5, AP1M2, APBB1IP, APLN, APOBEC3H, APOC1, APOL1, AQP2, AQP5, ARHGAP22, ARL4D, ARMH4, ASB15, ASPDH, ASPHD1, ASPNAT, ATP10B, ATP12A, ATP1A1, ATP2B2, ATP2C2, ATP6V0D2, ATP6V1B1, ATP6V1C2, ATP6V1G3, ATP8B3, AVPR1B, AVPR2, B4GALNT1, B4GALNT2, B4GALNT3, BAAT, BARX2, BATF, BCL2A1, BHLHA15, BHLHE41, BIRC7, BMPR1B, BPI, BRINP3, BSND, BSPRY, BTBD16, BUB1B-PAK6, C11orf86, C14orf180, C16orf89, C1QA, C1QB, C1QC, C1QL1, C1QL4, C1orf116, C1orf226, C2, C3, C3orf85, C4orf54, C5orf46, C7, CA10, CA8, CA9, CALB1, CALCA, CALHM6, CAMK2A, CAPS, CASR, CBLC, CBLN2, CCDC146, CCDC181, CCL11, CCL18, CCL4, CCL5, CCN5, CCNI2, CCNP, CCR5, CD2, CD247, CD27, CD300A, CD300C, CD300LF, CD3D, CD3E, CD3G, CD5L, CD7, CD70, CD72, CD84, CD8A, CD8B, CD96, CDC50B, CDCA2, CDH23, CDH3, CDH4, CDH8, CDHR1, CDKN2A, CEL, CES4A, CGREF1, CHD5, CHGA, CHGB, CHIT1, CHL1, CHP2, CHRNA4, CHST6, CIDEC, CILP2, CIMAP1B, CKM, CKMT1A, CKMT1B, CLCNKA, CLCNKB, CLDN14, CLDN16, CLDN19, CLDN8, CLDN9, CLEC12A, CLIC5, CLMB, CLUL1, CNGA1, CNKSR1, CNTN1, COL17A1, COL23A1, COL26A1, COL4A6, COL5A3, COL9A2, COXFA4L2, CP, CPA4, CPAMD8, CPNE4, CPNE6, CR2, CREB3L3, CRHBP, CRP, CRTAM, CSF3, CSF3R, CSPG4, CST7, CTHRC1, CTLA4, CTSE, CTSV, CTSW, CWH43, CXCL10, CXCL11, CXCL13, CXCL5, CXCL9, CXCR3, CXCR4, CXCR6, CYP1A1, CYP27B1, CYP2B6, CYP2J2, CYP3A4, CYP4F2, CYSLTR2, DACH2, DAO, DCLK1, DDN, DEFB1, DEGS2, DIO1, DIRAS1, DIRAS2, DLX5, DMRT2, DNAH11, DNAJB13, DNAJC5B, DNASE1, DNASE1L3, DOC2A, DOK7, DPEP1, DPP10, DPP6, DPT, DTHD1, DTX1, DUOX2, DUSP9, E2F8, EFHD1, EGF, EGLN3, EHF, ELF5, ELOVL2, EMX1, ENO2, ENPP3, ENPP6, ENTPD3, EOMES, EPB41L4B, EPCAM, EPGN, EPN3, EPO, EPS8L3, ERBB4, ERICH4, ERP27, ERVFRD-1, ERVMER34-1, ERVV-2, ESM1, ESRP1, ESRRB, ESRRG, ETV7, EYA4, F11, F2, FABP1, FABP6, FABP7, FAM151A, FAM163A, FAM167A, FAM169A, FAM181B, FAM184B, FAM222A, FAM3B, FAM81A, FASLG, FATE1, FBLN7, FBN3, FBXO2, FCER1G, FCGR1A, FCGR3A, FCHO1, FCRL3, FDCSP, FER1L6, FFAR4, FGF1, FGF10, FGF9, FIBCD1, FKBP10, FLRT1, FMN2, FOLR3, FOXA3, FOXI1, FOXJ1, FREM1, FRG2C, FRMD7, FUT2, FXYD4, FYB2, G6PC1, GABRA2, GABRD, GADL1, GAL3ST1, GAL3ST3, GAL3ST4, GALNT3, GALNT5, GAS2L3, GATA3, GBP5, GCGR, GCOM1, GDF6, GGT6, GJA3, GJB6, GMNC, GMPR, GNGT1, GNLY, GOLGA7B, GP2, GPC3, GPC5, GPM6B, GPR141, GPR15, GPR15LG, GPR174, GREM1, GREM2, GRHL2, GRIA4, GRIK2, GRIK3, GRIK5, GRM1, GRM8, GSG1L2, GSTM3, GUCA2B, GZMA, GZMB, GZMH, GZMK, H3C10, HAMP, HAPLN1, HECW1, HEPACAM2, HHLA2, HILPDA, HK2, HLA-DQA1, HLA-DQA2, HLA-DQB2, HLA-G, HLX, HOXA13, HOXB13, HOXB8, HOXB9, HP, HPCA, HPCAL4, HPD, HPSE2, HRG, HRH2, HS3ST2, HS6ST2, HS6ST3, HSD11B2, HSF4, HSPA2, HSPB7, HTR6, ICOS, ID1, IDO1, IGF2BP3, IGFBP1, IGFBP3, IGFN1, IGLON5, IGSF10, IGSF11, IGSF6, IKZF3, IL11, IL12RB1, IL12RB2, IL1R2, IL20RB, IL21R, IL2RB, IL33R, INHA, INHBB, INHBE, INPP5J, INSRR, INSYN1, IRX1, IRX2, ITGAD, ITGAL, ITGAX, ITGB2, ITIH1, ITLN1, ITPKA, IYD, KCNE5, KCNH3, KCNJ1, KCNJ10, KCNK10, KCNK9, KCNN1, KIAA0319, KIAA1549L, KISS1R, KLC3, KLHL14, KLHL6, KLK1, KLK4, KLK6, KLK7, KLRG2, KNG1, KRABD3, KRT13, KRT7, KSR2, L1CAM, LAD1, LAG3, LAIR1, LAMA4, LAPTM5, LBP, LGALS12, LGALS4, LGI2, LGI4, LHX1, LILRA6, LILRB1, LILRB4, LIPH, LMO3, LMX1B, LOX, LOXL2, LRIT3, LRRC2, LRRN2, LSAMP, LY86, LYPD6, LYZ, MAB21L4, MAL, MAL2, MAP3K15, MAP6, MAPK4, MARCHF10, MCCD1, MCHR1, MECOM, MFSD6L, MGARP, MLIP, MMP16, MMP3, MMP9, MOGAT2, MPP7, MPPED2, MRAP2, MRLN, MRO, MSC, MT1G, MT1H, MT3, MTCP1, MTURN, MUC12, MUC15, MUC16, MUC17, MUC3A, MUC6, MYBL2, MYEOV, MYLK3, MYO1G, MYO3A, MYO3B, MYOCOS, MYZAP, NCCRP1, NCKAP1L, NDST3, NECTIN4, NELL1, NETO2, NHLRC4, NIPAL1, NKAIN1, NKD1, NKG7, NMRK2, NNMT, NOG, NOL3, NOS1, NOS1AP, NPHS1, NPHS2, NPTX2, NPY5R, NR1I3, NR2E1, NRK, NTNG1, NUDT10, NUPR2, NXPH2, NXPH4, NYAP1, ODAM, OLFML2B, OR2I1, OSCAR, OVCH2, OVOL2, OXGR1, P2RX7, P2RY1, P4HA3, PADI1, PADI3, PAEP, PAK6, PAPPA, PAPPA2, PARVG, PASD1, PAX9, PCDH15, PCDH9, PCDHB1, PCK1, PCP4, PCSK6, PDCD1, PDE1A, PDGFRA, PEG3, PERM1, PGA5, PGF, PHYHD1, PIK3C2G, PIK3R5, PIK3R6, PITX1, PKD2L1, PKP1, PLA2G2D, PLA2G4F, PLA2G7, PLA2R1, PLCL1, PLD4, PLEKHD1, PLEKHG4B, PLEKHS1, PLG, PLIN2, PLPP4, PLPPR1, PLPPR5, PM20D1, PNCK, PNMA2, PODNL1, POU2F3, POU3F4, POU5F1, PPP1R14D, PPP1R1A, PPP1R1B, PPP1R36, PRAME, PRDM16, PRF1, PRIMA1, PRND, PROM2, PROX1, PROZ, PRR15, PRR15L, PRR35, PRRG2, PRSS22, PRSS38, PSG4, PSORS1C1, PTGER1, PTH1R, PTHLH, PTPRH, PTPRN, PTPRO, PTPRQ, PYHIN1, QRFPR, RAB25, RAB42, RALYL, RANBP3L, RAP1GAP, RASD2, RASL11B, RASSF10, RBM11, RBP2, RDH8, REEP6, REG1A, REG1B, RGS1, RHBG, RHCG, RIMBP2, RNASE2, RNASET2, RNF150, RNF212B, RPRM, RPS6KA6, RUNX3, S100A14, S100A2, SAA1, SAA2, SACK1B, SAP30, SASH3, SCARB1, SCD, SCG2, SCGN, SCN2A, SCN7A, SCNN1A, SCNN1B, SCNN1G, SDS, SEMA5B, SEMA6D, SEMG2, SERPINA4, SERPINA5, SERPIND1, SEZ6L2, SFRP1, SFTA2, SGCZ, SH2D1A, SH2D2A, SH3GL2, SH3GL3, SHISA2, SHOC1, SIAH3, SIGLEC10, SIGLEC8, SIM1, SIM2, SIRPB1, SIRPG, SIT1, SIX4, SLA2, SLAMF6, SLAMF7, SLAMF8, SLC10A6, SLC12A1, SLC12A3, SLC13A2, SLC13A3, SLC14A1, SLC14A2, SLC15A2, SLC16A3, SLC16A5, SLC16A7, SLC17A2, SLC17A4, SLC17A9, SLC18A2, SLC18A3, SLC1A3, SLC22A13, SLC22A6, SLC22A7, SLC22A8, SLC24A2, SLC26A4, SLC26A7, SLC28A2, SLC2A12, SLC30A2, SLC30A8, SLC34A1, SLC34A3, SLC36A2, SLC37A2, SLC38A3, SLC45A2, SLC47A2, SLC4A1, SLC4A11, SLC4A8, SLC4A9, SLC52A3, SLC5A11, SLC5A2, SLC60A1, SLC6A15, SLC6A17, SLC6A3, SLC6A4, SLC7A13, SLC7A8, SLC9A2, SLC9A3, SLC9A4, SLITRK5, SLN, SMIM22, SMIM38, SMIM5, SNX20, SORCS3, SOST, SOSTDC1, SOWAHA, SOX11, SPAG4, SPINK13, SPTBN2, SPTSSB, SRGAP3, SST, SSTR5, ST8SIA4, STAMBPL1, STC2, STRA6, STRA8, SULT2B1, SUSD4, SYN2, SYNE4, SYT1, SYT7, SYTL5, TAC1, TACSTD2, TBL1Y, TBX15, TCEAL2, TCF21, TDRD1, TDRD5, TENT5B, TEX11, TEX15, TFAP2A, TFAP2B, TFAP2C, TFCP2L1, TFR2, TGFBI, TIGIT, TINCR, TJP3, TLR7, TLR8, TMC4, TMC5, TMEM132C, TMEM178A, TMEM179, TMEM207, TMEM213, TMEM45A, TMEM45B, TMEM52B, TMEM61, TMEM72, TMEM91, TMEM92, TMIGD3, TMPRSS13, TMPRSS2, TMPRSS4, TNFAIP6, TNFRSF4, TNFRSF9, TNFSF13B, TNFSF14, TNFSF9, TNNC1, TNNI1, TNS4, TREM2, TRIB3, TRIM50, TRIM63, TRIM9, TRPA1, TRPM2, TRPM6, TRPV5, TRPV6, TSPAN8, TTR, TUBA3D, TUBA3E, TUBAL3, TYMP, TYROBP, TYRP1, UBASH3A, UBE2C, UGT1A10, UMOD, UNC13C, UNC5A, UPP2, USP44, VEGFA, VGLL1, VIM, VSIG1, VSNL1, VSTM2A, VTCN1, VWA2, VWCE, VWF, WNK4, WNT4, WNT7A, WNT7B, WNT9B, XPNPEP2, ZNF114, ZNF395, ZNF683, ZNF728, ZNF98
